Paper: PMC10267946
Source: Rummagene, which extracts columns of genes from supplementary tables. Genes are given as human symbols even where the study used another organism, and not in the table's order.

Column: jtd-15-05-2601.pdf-3-DHRS4
Genes (46): RABGGTA NCAPH2 MRPL52 SIVA1 PIP4P1 RPP25L HINT2 THTPA RNF31 H1-10 FARSA CLPP DHRS4L2 PSME2 ASNS TINF2 RBM23 PSMB5 NRL GMPR2 SDR39U1 EEFSEC HSD17B10 NGDN C14orf119 APEX1 HTRA2 YDJC GCDH MBLAC1 TIMM44 DDX49 IPO4 MDP1 TMEM205 TRMT61A ACOT2 EMC9 TOR2A OXA1L RNF113A PSME1 CNPY3 DNASE2 DCAF11 NEDD8
